Paper: PMC7281962
Source: Rummagene, which extracts columns of genes from supplementary tables. Genes are given as human symbols even where the study used another organism, and not in the table's order.

Column: etm-20-01-0427.nxml--Gene_symbol
Caption: kinetochore complex component (NDC80), DNA topoisomerase II α (TOP2A) and TTK protein kinase (TTK) (**Table III**)  Top 15 hub genes in the protein-protein interaction network ranked by degreeCDK1CCNB1CCNA2MAD2L1CCNB2TOP2ABUB1TTKNCAPGNDC80AURKAKIF11CDC20BUB1BASPM
Genes (15): MAD2L1, KIF11, CCNA2, NCAPG, BUB1, TOP2A, NDC80, TTK, BUB1B, AURKA, CCNB1, CDK1, CDC20, ASPM, CCNB2
